Source: Rummagene, which extracts columns of genes from supplementary tables. Genes are given as human symbols even where the study used another organism, and not in the table's order.

Genes (10): SCN1A, GABRB2, GABRB3, GABRA1, PRRT2, DNM1, STXBP1, GABRG2, STX1B, SNAP25
Column: v1.xml-Table_1-GENE

Paper: PMC6112605
